Gene lists read by software from the paper's tables and supplementary files (Rummagene). Names were converted to human gene symbols, whatever the organism studied; row order is not kept.

Genes (107): CDH13 CFHR1 CLEC4M CLN6 COL4A3 CPNE6 CTCF CUL3 DAXX DYRK3 E4F1 EDNRB EEF1E1 EGFR EI24 EID1 EIF2AK4 EIF2B4 EIF2B5 EIF4G2 EIF5A ELF2 ELP1 ELP3 EMD EPAS1 ERCC8 FST GATAD2A GHRHR GJB1 GLIS3 GOLGA5 GPR22 GPX1 HCCS HDAC3 HDAC9 HIP1 HSD11B2 HSD17B11 HTR1F IFITM2 IFNL1 IL12A IL18 IL4 ILF3 IRAG2 KAT2B KLRC4 KPNB1 LAMB1 LAMTOR5 LAT2 MAP3K12 MAP3K20 MARK4 MED7 MINK1 NAP1L1 NFATC2 NHERF4 NPPB NR2F2 NRBP1 NUFIP1 PGS1 PHB1 PKDREJ PLG POT1 PPP2R1A PYGB RAB35 RCC1 REC8 RERG RHOC RRBP1 SCG5 SCLY SCN1B SDHB SDS SERPINB2 SIK1 SLC4A1 SLC5A2 SNCAIP SNX2 SOD1 SRSF12 SRSF5 STRADB TGFB1 TLR4 TMPRSS11E TNF TP53 TRIB1 TRNAU1AP TWIST2 UPK1A WBP2NL XRCC2 ZFYVE9
Column: pone.0123047.s004.xlsx-Table_S3_C5_BP_trt_5_-_trt_0-Unnamed_166
Caption: Romer Biological Process gene set analysis comparing 5 mg/kg morphine (trt5) to control (trt0).(XLSX)  Click here for additional data file

Genes (105): CEL CFLAR CLEC7A CLOCK COMMD7 CRABP2 CUL1 CUL4A DBNL EBI3 EDNRA EFNB3 EGLN1 EI24 EID2 EIF2B5 EIF4G3 EIF5A ELF4 ELN ELP4 EMP1 EP300 EPC1 ERG GABPB2 GCM1 GHRL GJB2 GOLGB1 GPR25 GPX3 GSC2 HERC5 HEY1 HIP1 HIPK3 HNF4A HSD17B14 HSD3B1 HTR2A IFITM3 IKZF3 IL1A IL20 IL4 ING2 INHBA KATNA1 KLRG1 KRT18 LAX1 LDB1 LRPPRC MAP3K13 MAST1 MIS12 MKNK1 NAP1L2 NOTCH4 NPR1 NR5A1 NUDT4 NUP62 PER1 PHF12 PI4K2A PNMA1 PPARGC1A PRDX5 PRKCA RAB3GAP2 REV1 RHOA RHOH RINT1 RNASE2 SAMD4A SCN2B SDHC SDS SEC23IP SERPINB9 SLC25A10 SLC4A11 SMAD3 SNX3 SORD SPACA3 SRGN SRSF6 SST STAT3 SYNRG TIMELESS TLR6 TMPRSS6 TNIP1 TPD52L1 TRIB2 TSC1 UBP1 VAMP3 WNT7A XRCC3
Column: pone.0123047.s004.xlsx-Table_S3_C5_BP_trt_5_-_trt_0-Unnamed_167
Caption: Romer Biological Process gene set analysis comparing 5 mg/kg morphine (trt5) to control (trt0).(XLSX)  Click here for additional data file

Genes (104): CENPE CHEK2 CLIC1 COL4A3 CREBZF CRIM1 CUL2 CUL5 DDAH1 EDN1 EGF EGLN1 EGLN2 EIF1 EIF4H EIF5A ELF3 ELK1 EMD EN1 ENO1 EP300 EPHA5 ERC1 ERN1 GATA1 GFI1 GIPR GLRA1 GPR3 GPX1 GSS GTF2H1 HEXIM1 HEY2 HIPK3 HMGB1 HOXB13 HSD17B6 HSD3B7 HTR2C IFNK IL1B IL22RA2 IL4 IL6 ING4 IRF1 KHDRBS1 KMT2A KNG1 LCP2 LGI1 LGTN LTBP2 MAP3K2 MAST2 MKNK2 NAP1L3 NPAS2 NR6A1 NUP107 OPRL1 PAX8 PEX14 PHF21A PI4KA PLPP1 PPT1 PRKCE PROC RAE1 RFC3 RHOF RIC8B RNASE3 SAC3D1 SARS2 SDHD SEC62 SERPINF1 SLC25A10 SLC25A15 SLC4A2 SMC1A SNX4 SPAM1 SRSF7 STEAP2 STRN4 SUDS3 TACSTD2 TAMM41 TIPIN TLR7 TPP1 TRAF2 TRIB3 TRIM22 UBE2D1 UIMC1 VCL WWP1 XRCC4
Column: pone.0123047.s004.xlsx-Table_S3_C5_BP_trt_5_-_trt_0-Unnamed_168
Caption: Romer Biological Process gene set analysis comparing 5 mg/kg morphine (trt5) to control (trt0).(XLSX)  Click here for additional data file

Genes (104): CENPF CHRM1 CLIC3 COL4A4 CRMP1 CRYAA CUL3 CXCR4 DDAH2 EEF1E1 EGFR EGLN2 EGR1 EIF1B EIF5 ELK3 EML2 ENG ENTPD1 EPAS1 EPHA8 ERC1 ERCC2 ERN2 GATA4 GFI1B GLA GLRB GPR31 GSN GSTM3 HCFC1 HEXIM2 HIRA HMGB1 HRAS HRK HSD3B1 HSP90AA1 HTR3A IFNL1 IGSF6 IL2 IL9 ILF2 INHBA IRF2 KIF11 KRT1 LHX1 LILRB2 LIN7A LYST MAP3K3 MATK MNAT1 MUL1 NAP1L4 NRF1 NRIP1 NUP133 P2RY2 PCBD2 PHB1 PI4KB PIAS4 PLPP3 PRIM1 PROS1 PRUNE2 RANBP2 RHOJ RICTOR RINT1 RNASE6 SASS6 SEC63 SELENOS SEPSECS SFRP1 SLC1A1 SLC25A15 SLC27A2 SLC8A1 SORL1 SPHK1 SRSF9 ST3GAL2 STX16 STX1B SUMO1 TAP2 TAS1R1 TLR8 TOP3A TPP2 TRAF6 TRO TSPYL2 UBE2N VDR VIL1 WWP2 XRCC6
Column: pone.0123047.s004.xlsx-Table_S3_C5_BP_trt_5_-_trt_0-Unnamed_169
Caption: Romer Biological Process gene set analysis comparing 5 mg/kg morphine (trt5) to control (trt0).(XLSX)  Click here for additional data file

Genes (103): ATP23 CEP290 CHRNA7 CLIC5 CRADD CRX CRYAB CUL4A CYCS DDX54 EGFR EHF EID2 EIF2A EIF2B2 EIF5A ELL3 ENG EP300 EPC1 EPGN EPHB2 ERCC2 ERCC3 ERO1A GATA6 GLI1 GLP1R GNRH1 GPR32 GYS2 H1-7 HCFC2 HIP1 HOXA11 HRH1 HRK HSD3B7 HSP90AB1 HSP90B1 HTR3B IK IL21 IL3 ILF3 INHA IRF2 IRF3 KIF15 LALBA LHX6 LMAN1 LTB4R M6PR MAP3K20 MAP3K6 MERTK MTIF2 MYD88 NCOA6 NRIP1 NSD1 NUP160 P2RY4 PHF12 PHF5A PIGA PML PPARD PRIM2 PTAFR PTEN REEP1 RHOT1 RIPK1 RNASEH1 RPA1 SELENOS SFTPD SH3GLB1 SIAH2 SKP2 SLC1A2 SLC27A2 SLC27A5 SLCO1A2 SPACA3 SSB ST3GAL5 STK11 STX18 SUPT4H1 SYN1 TAS1R2 TGFB1 TLR9 TPD52L1 TRAF7 TSG101 UBR3 UPF1 VHL VWF
Column: pone.0123047.s004.xlsx-Table_S3_C5_BP_trt_5_-_trt_0-Unnamed_170
Caption: Romer Biological Process gene set analysis comparing 5 mg/kg morphine (trt5) to control (trt0).(XLSX)  Click here for additional data file

Genes (102): CEP57 CIAO1 CLN3 CREB5 CSDE1 CUL5 CYFIP1 DEDD2 EGR4 EID1 EIF2AK1 EIF2B4 ELANE ELP1 ELP2 ENG EPAS1 EPB41 EPHB4 EPM2A ERCC2 ERCC3 ERCC5 ERCC6 EVPL FYRD1 GATAD2A GLI2 GNA15 GPR176 GPR34 HCLS1 HDAC1 HIPK3 HOXA4 HSP90B1 HSPA1B HSPB1 HTR6 IDI1 IFNA2 IL27 IL31RA ING2 INHBA IRF7 KIF22 LBP LIMK1 LMAN2L LTF MALT1 MAP3K20 MAP3K8 MEX3B MTIF3 NDFIP1 NDUFS4 NSD1 NUFIP1 NUP205 PCDH15 PHF21A PIGB PLAGL1 POU2F1 PPIA PRKCG PTH PTX3 RERE RHOT2 RIPK2 RNASEH2A RPAIN SERGEF SHH SIGIRR SLC1A3 SLC27A5 SLC27A6 SLCO1B1 SMC1A SMG1 SPTBN2 ST3GAL6 STX1A SUPT5H SYN2 SYNCRIP TAS1R3 TIMM17A TMSB4Y TPX2 UBA3 UBE2N VAPB VPS72 WAS YBX2 YBX3 ZP2
Column: pone.0123047.s004.xlsx-Table_S3_C5_BP_trt_5_-_trt_0-Unnamed_171
Caption: Romer Biological Process gene set analysis comparing 5 mg/kg morphine (trt5) to control (trt0).(XLSX)  Click here for additional data file

Genes (98): CETP CIDEA CLNS1A CREBBP CSF1 CTBP1 CUX1 CYFIP2 DERL1 EHF EID2 EIF2AK3 EIF2B5 ELP3 ENPP2 ERAP1 ERAP2 ERBB2 ERCC1 ERCC3 ERCC5 EREG ERN1 F2 FASTKD4 GCLC GLIS1 GNAI2 GPR35 GPR50 HDAC10 HERPUD1 HOXB5 HSPA1B HSPA9 HTR7 IFI6 IFNL1 IGF2BP2 IKBKG IL10 IL4 IL5 ING4 INHBB IRAG2 IRF8 KIF23 LGALS3BP LMO4 LY75 MAP1S MAP3K9 MINK1 MUC20 NDFIP2 NDUFS5 NUFIP1 NUP214 NUP62 PCSK9 PIAS4 PIGC POU4F2 PPARA PRKACG PTGES3 PTPRC RAC1 RICTOR RNASET2 RPAIN RPL17 RUVBL2 SHROOM2 SIRT2 SLC1A6 SLC27A6 SLC3A1 SLCO1B3 SMC3 SMG5 SPN SPTBN4 ST6GAL1 STX7 SYN3 TAS2R14 TBX2 THG1L TIMM17B TNFRSF8 TRIAP1 UBB VCP WASF3 WFDC12 WWP1
Column: pone.0123047.s004.xlsx-Table_S3_C5_BP_trt_5_-_trt_0-Unnamed_172
Caption: Romer Biological Process gene set analysis comparing 5 mg/kg morphine (trt5) to control (trt0).(XLSX)  Click here for additional data file

Genes (100): ADGRG1 CHKA CIDEB CLTCL1 CRTAM CSPG5 CTBP2 CXCL1 DAD1 DERL2 EID2 EIF1 EIF2AK4 ELP4 ENO1 EPGN ERBB2 ERBB3 ERCC2 ERCC6 EREG ERF ERN1 ERN2 ETF1 EYA1 F2R GCM1 GLIS3 GNAI3 GPR37 HDAC11 HDAC2 HOXC13 HRAS HSPA9 HSPB1 IFNB1 IL10 IL10RB IL3 ILK IMPA1 IMPG1 INHBA IRF4 IRF9 JAZF1 KIF25 LILRA1 LMX1B LRPPRC LY86 MAP4K1 MCM3AP MKNK1 MYH11 NDUFS7 NEK11 NUP98 ORC2 PAX8 PIGF PLCE1 PML PPARD PPARGC1A PRKAG1 PTMS PYCARD RELA RND1 RNF11 RPGR SECTM1 SELENOS SHROOM3 SLC3A1 SLC5A7 SLC6A14 SLN SMC4 SMG6 SNCA SQSTM1 ST6GAL2 SYN3 SYPL1 TAS2R16 TBX3 TIMM23 TLR1 TNK2 TRA2A TTK UBE2A WASL WWP1 XRCC4 YAF2
Column: pone.0123047.s004.xlsx-Table_S3_C5_BP_trt_5_-_trt_0-Unnamed_173
Caption: Romer Biological Process gene set analysis comparing 5 mg/kg morphine (trt5) to control (trt0).(XLSX)  Click here for additional data file

Genes (100): CHMP1A CIDEC COG2 CRTC1 CSRP3 CTCF DAD1 DAP DERL3 EIF1B EIF2AK2 EIF2B2 ENG ENTPD1 EPS15 ERC1 ERCC2 ERCC3 EREG ERN1 ERN2 ESPL1 ETNK1 EYA3 FASTK GFI1 GMEB2 GNAQ GPR39 GRAP HDAC2 HDAC4 HRAS HSPA1B HSPB1 HSPD1 IFT57 IL10RB IL12B IL13 IL31RA IMPG2 INSR IP6K1 IRF2 JAZF1 JMJD1C KARS1 KIF2C LILRA2 LRCH4 LTBP2 MADCAM1 MAP3K20 MAP4K2 MDFI MKNK2 MYOZ1 NDUFS8 NEK6 NUP42 PAWR PCBD2 PIGG POU2F1 PPARGC1A PPARGC1B PRLHR PTPA PURA RHOB RIPK2 RND3 RNF144B RPL11 SESN1 SHC1 SLC6A1 SLC6A14 SLC6A6 SMAD3 SMG7 SOCS2 SPDYA ST6GALNAC6 STAB1 STIM1 SYT1 TAS2R3 TCEAL1 TGFA TIMM44 TLR3 TPP1 TRA2B TTN UBE2B WIPF1 WWP2 ZBTB16
Column: pone.0123047.s004.xlsx-Table_S3_C5_BP_trt_5_-_trt_0-Unnamed_174
Caption: Romer Biological Process gene set analysis comparing 5 mg/kg morphine (trt5) to control (trt0).(XLSX)  Click here for additional data file

Genes (95): CITED2 COG3 CSF1 CTF1 CUL1 DAP3 DAXX DFFA EIF2A EIF2B5 EIF5A ENO1 EP300 EPS8 ERCC3 ERCC4 ERCC8 ERF ERN2 ESPL1 ESR2 EXT1 EYA4 F2 FBXL2 GFI1B GNAS GPR4 GRAP2 GSC2 HDAC3 HDAC5 HSPA1L HSPD1 HTATIP2 IL12A IL17C IL17F IL4 IP6K2 IP6K3 IQCB1 IRAK1 IRF7 JMY KEL KNTC1 LILRA3 LRRC4C LYST MALT1 MAP4K3 MFN2 MOB1B NAP1L1 NF1 NFS1 PBX1 PHF5A PIGH POU4F2 PPT1 PRDM1 PRLR PTPA RAD1 RIPK3 RNF19A RNF217 RTN4RL1 RTP1 SETX SHISA5 SLC6A2 SLC6A6 SLC7A2 SMPD3 SNAPIN SOCS3 SPO11 ST8SIA1 STAB2 STIM2 SYT5 SYTL4 TAS2R4 TCF25 TGFB1 TLK1 TLR4 TPPP TRNT1 UBE2C ZBTB32 ZFYVE9
Column: pone.0123047.s004.xlsx-Table_S3_C5_BP_trt_5_-_trt_0-Unnamed_175
Caption: Romer Biological Process gene set analysis comparing 5 mg/kg morphine (trt5) to control (trt0).(XLSX)  Click here for additional data file

Genes (96): AGO1 CCN2 CHRNA7 CLCF1 COG7 CSF3 CUL2 DAPK1 DCBLD2 DFFB EIF2AK1 EIF5A2 EP300 ERAP2 ERBB2 ERCC5 EREG ERG ERN2 ESRRG ETS1 EXT2 F2 F2R FBXO11 FLII GLI1 GNG3 GPR42 GRB10 GTF2B HDAC4 HDAC8 HSPA2 HTATIP2 HTT IL12B IL18RAP IL27 IL6 IP6K3 IRAK2 IRF8 JUNB KCNA1 KPNA2 KRT7 LILRB2 LSAMP M6PR MAP3K7 MAP4K4 MIPEP MYLK NAP1L2 NF2 NLRP3 OPA1 PBX3 PIGA PIGK PPARD PRG3 PRM1 PROK2 RAD17 RNF7 ROCK1 RTN4RL2 RTP2 SDHA SFN SIGIRR SLC6A4 SLC7A2 SLC7A4 SMPD4 SNX9 SOCS5 ST8SIA2 STEAP2 TAAR5 TACR2 TAS2R43 TCIRG1 TERF2 TGFB2 TLR6 TNF TRAT1 TXNL4A UBE2D1 USH1C ZEB1 ZNRD2 ZW10
Column: pone.0123047.s004.xlsx-Table_S3_C5_BP_trt_5_-_trt_0-Unnamed_176
Caption: Romer Biological Process gene set analysis comparing 5 mg/kg morphine (trt5) to control (trt0).(XLSX)  Click here for additional data file

Genes (96): CHRNB1 CLEC11A COLEC12 CTCF CTNS CUL3 DAPK2 DDAH2 DGKA EIF2AK3 EIF3A ELANE EPAS1 ERBIN ERCC6 ERN1 ERP44 ESR2 ETS1 ETV1 F2 F2R FADD FADS1 FBXO2 FSCN2 GLI2 GPS1 GRB2 GTF2E1 HDAC5 HELLS HSPA4L HTT IER3 IFNL1 IL15 IL1A IL7 IRAK3 JAZF1 JUND KCNC4 KRT7 LALBA LARGE1 LATS1 LILRB3 LST1 MAL MAP4K2 MAP4K5 MON2 MYO3A NAP1L3 NLK NOD1 OPTN PBX4 PIGO PIGY PRKCG PRM2 PTGDR2 PTPA PTPRC RAD21 ROBO1 RTP3 S100A12 SCIN SDHB SIK2 SLC6A5 SLC7A4 SLC7A5 SMC1A SMURF1 SOD1 SQSTM1 ST8SIA3 STAG3 STON1 TAS2R5 TBX3 TERF2IP TGFB2 TIMELESS TLR7 TNFSF14 TRAPPC10 TRNAU1AP U2AF1 UBE2D2 XRCC2 ZBTB14
Column: pone.0123047.s004.xlsx-Table_S3_C5_BP_trt_5_-_trt_0-Unnamed_177
Caption: Romer Biological Process gene set analysis comparing 5 mg/kg morphine (trt5) to control (trt0).(XLSX)  Click here for additional data file

Genes (96): CHRNB4 CLN6 COPB1 CTF1 CUL4A CUL7 CXCL8 DAPK3 DGKK EIF2AK4 EIF3C ELF4 EPC1 ERBB3 ERCC8 ERN2 ESRRG ETS1 ETS2 ETV7 F2R FADD FADS2 FBXO22 FCMR FXN GLIS1 GPR45 GPS2 GRIA1 GTF2E2 HDAC6 HEXIM1 HSPA6 IER3 IFI16 IGF2BP2 IL16 IL1RAP IL4 ISG15 JMJD1C KAT2A KCND2 LARGE1 LATS1 LATS2 LCAT LILRB5 LY6H MALT1 MAPK12 MBL2 MTX2 MYOD1 NAP1L4 NLRC3 NOD2 PDIA3 PHF21A PIGS PLAGL1 PRDM1 PROK2 PRPF6 RAD17 RAD23A RDH12 ROBO2 RTP4 S100A8 SDHC SLA2 SLC7A5 SLC7A6 SMUG1 SMURF2 SNAPIN SON SRGN ST8SIA4 STMN1 STON2 TBL1X TGFB1 TIPIN TLR8 TMED10 TNPO1 TRPA1 TSC1 UBB UBE2D3 UPF1 ZHX1 ZW10
Column: pone.0123047.s004.xlsx-Table_S3_C5_BP_trt_5_-_trt_0-Unnamed_178
Caption: Romer Biological Process gene set analysis comparing 5 mg/kg morphine (trt5) to control (trt0).(XLSX)  Click here for additional data file

Genes (96): CIDEA CLOCK COPB2 CUL1 CUL5 CXCL1 DAXX DEDD DIABLO EIF2B2 EIF3D ELF5 ERC1 EREG ERO1A ETV1 ETV7 EZH2 F10 FADD FARS2 FAS FBXW2 FCMR FXYD1 GLIS2 GPR50 GPX1 GRIA2 GTF2F1 HDAC7 HEXIM2 HSPB1 IFI16 IFI6 IGF2BP3 IL17A IL20 IL6 IL9 ITGB2 JMY KAT5 KAT7 KCNE1 LATS2 LAX1 LDLR LSP1 MAB21L2 MAP1S MAPK15 MBP MXI1 NCOA6 NDUFS4 NLRP12 NPM1 PEX1 PIGT PLAGL1 PPARA PRG3 PSG1 PSMG4 RAD23B RAD9A RGN RPS3A S100A9 SCG2 SDHD SHROOM1 SLC20A1 SLC7A6 SLC7A7 SNCAIP SOD1 SPHK1 SSR1 ST8SIA5 STX16 SUGT1 TECTA TGIF1 TLR9 TMEM8B TMX1 TOMM20 TRPC1 UBE2D1 UBE2E1 UNC119 USP39 ZHX2 ZWINT
Column: pone.0123047.s004.xlsx-Table_S3_C5_BP_trt_5_-_trt_0-Unnamed_179
Caption: Romer Biological Process gene set analysis comparing 5 mg/kg morphine (trt5) to control (trt0).(XLSX)  Click here for additional data file

Genes (97): CKAP5 COL4A3 COPE CUL2 CUX1 CXCL10 DAZL DFFA DIRAS3 EIF2B5 EIF3E ELN ERCC2 ERN1 ETV7 EVC EVPL F12 F2RL1 FARSB FAS FASLG FBXW7 FCMR FEV GAA GLIS3 GPR52 GRIK1 GRM2 GTF2F2 HDAC8 HIC1 HSPB3 IFI6 IFNA2 IL17B IL17F IL4 IL9 ING1 ITLN1 JUNB KCNIP1 KCNIP3 LCK LGALS13 LIPA LTB4R MAL MAPK3 MCM3AP MNX1 MYBBP1A NDUFS4 NEK11 NMI NUBP1 P3H4 PEX10 PIGU POU2F3 PPARGC1A PRKCG PSG11 RAD50 RAD51 RB1 RHAG RRAGA S1PR3 SCG5 SELENOS SHROOM2 SLC35B2 SLC7A7 SLC7A8 SOD1 SPACA3 SPDYA SPINK5 SSR2 STX18 SUN2 TALDO1 TGFBI TIMELESS TNFRSF8 TOMM22 TP53 TPD52 TRPC3 UBE2G1 UBE2N UTS2 ZHX3 ZNF346
Column: pone.0123047.s004.xlsx-Table_S3_C5_BP_trt_5_-_trt_0-Unnamed_180
Caption: Romer Biological Process gene set analysis comparing 5 mg/kg morphine (trt5) to control (trt0).(XLSX)  Click here for additional data file

Genes (96): AGO1 CKLF COL4A4 COPG2 CUL3 CXCL1 CYFIP1 DHCR24 DMPK EIF3F EMP1 ERCC3 ERP44 EVPL EXOSC2 F13A1 F2 F2RL3 FAS FASLG FASTK FDPS FES FLNA GABARAP GMNN GPR55 GRIK2 GRM3 GTF2H1 HELLS HIF1A HSPB7 IFNA2 IFNB1 IL18 IL5 ING4 INHA IVL JUND KCNK3 KDM5A KDM5B LIG3 LIPC LIPT1 LPAR2 LY75 MAML3 MAPK4 MDFI MR1 MYH10 NDUFS5 NEK4 NOD1 NUP205 PEX12 PIGV POU4F1 PPARGC1B PSG3 RAD17 RAD51 RBFOX2 RBM14 RHCG RUNX1 SCG2 SEC23IP SIAH1 SLC44A2 SLC7A8 SLC7A9 SMC1A SQSTM1 SRGN SRI STAP1 STEAP2 STX5 SYCP1 TFF1 TIMM10 TIPIN TNIP1 TOMM34 TP53BP2 TRPC4 UBE2G2 UNC13B UPF1 VIPR1 ZMYND11 ZNF638
Column: pone.0123047.s004.xlsx-Table_S3_C5_BP_trt_5_-_trt_0-Unnamed_181
Caption: Romer Biological Process gene set analysis comparing 5 mg/kg morphine (trt5) to control (trt0).(XLSX)  Click here for additional data file

Genes (97): CLCA1 COPZ1 CRADD CUL4A CXCL8 CYP46A1 DAD1 DCC DHRS2 DNM1L EIF3A EIF3G EMP2 EREG ERRFI1 EXOSC3 EXT1 F13B F2R FASLG FASTK FDXR FFAR1 FGR FIS1 FOS GABBR2 GPR6 GRIK4 GRM4 GRM8 GTF2H4 HIP1 HIRA HSPE1 IFNB1 IFT57 IL18BP IL20 ING5 INHBA JAK2 KAT2A KCNMA1 KLF10 LPCAT1 LRP2 LTB4R2 LY96 MAD2L1 MAP1S MAPK6 MFN2 MS4A1 MYH6 NDUFS7 NEK6 NOD2 OCLN PEX13 PIGY POU4F2 PSG4 PTPA RAD51B RAD9A RBPJ RGMB RHOT1 RUNX3 SEC62 SELE SIAH2 SLC7A9 SMAD2 SMC3 SMS SST STAB1 STRADA STS STX6 SUMO1 TAF1 TIMM13 TKTL1 TLE1 TONSL TRIAP1 TRNAU1AP TRPC5 UBE2H USE1 YBX2 YWHAG ZNF136 ZRANB2
Column: pone.0123047.s004.xlsx-Table_S3_C5_BP_trt_5_-_trt_0-Unnamed_182
Caption: Romer Biological Process gene set analysis comparing 5 mg/kg morphine (trt5) to control (trt0).(XLSX)  Click here for additional data file

Genes (94): CLCA2 CORO1C CREB5 CUL5 DAXX DCLK1 DDAH2 DLC1 DOCK1 EIF3C EIF3H EMP3 ERF EXO1 EXOSC7 EXT2 F2 FASTK FECH FFAR2 FIS1 FNTA FOSB FOXL2 GABRB2 GPR65 GRIN2A GRM7 GSC2 GTF2I HIRIP3 HIVEP3 HSPH1 IFT57 IGF1R IL1R2 IL7 IL9 INHA INHBB JAK3 KAT7 KCNMB1 KLF11 LPL LTB LYST MAD2L2 MADD MAPK8 MAPT MIPEP MS4A2 MYH7 NDUFS8 NF2 NR4A3 OXA1L PEX14 PIGZ PPARD PRG3 PSG5 RAD51C RB1 RFX3 RHOT2 RORB SAP30BP SEC63 SERPINE1 SMAD3 SMG1 SMS SNAP23 STRADB STRN4 STUB1 STX7 TAF1L TAX1BP1 TDG TIMM8B TNF TNFRSF1A TPR TREH TRPC6 TSC1 TTK UBE2I VAMP3 YWHAH ZNF148
Column: pone.0123047.s004.xlsx-Table_S3_C5_BP_trt_5_-_trt_0-Unnamed_183
Caption: Romer Biological Process gene set analysis comparing 5 mg/kg morphine (trt5) to control (trt0).(XLSX)  Click here for additional data file

Genes (92): CLCA4 COX17 CREBBP CX3CL1 CXCL8 DCBLD2 DCN DDX25 DLEC1 DRD1 EIF3D EIF3I ENPEP ERN2 EXTL1 EZH2 F10 F2R FBXL2 FFAR3 FGD1 FNTA FNTB FOSL1 FOXL2 FOXO1 GABRR1 GFUS GPR68 GRIN2B GRM8 GTF2H1 GTF3A HMGA1 HVCN1 IGF1R IGFBP3 IL2 INHA IRF4 JAG2 KALRN KCNIP3 KCNMB2 KLF12 LRP1 LYZ MADD MAGT1 MALT1 MAPKAPK2 MARK4 MON2 MYH9 NCF4 NEFL NIM1K NRTN PAIP1 PEX16 PIK3C2A PPARG PRKCG PSG6 RAD51D RBFOX2 RIPPLY1 RPS19 RSF1 SART1 SELENOS SIGIRR SMAD4 SMG5 SNAP29 STX1B SUPT7L SYNJ1 SYVN1 TARDBP TBX3 TIMM9 TNFRSF1A TNP1 TRAK1 TRPM2 TSFM TYR UBE2C UBE2K VIP ZNF157
Column: pone.0123047.s004.xlsx-Table_S3_C5_BP_trt_5_-_trt_0-Unnamed_184
Caption: Romer Biological Process gene set analysis comparing 5 mg/kg morphine (trt5) to control (trt0).(XLSX)  Click here for additional data file

Genes (93): CLCN4 CPLX1 CRIPTO CRTAM CXCL10 DCT DDAH2 DDX41 DLG1 DRD2 EIF3E EIF3J ENPP7 ESR2 EYA2 F11R F2RL1 FARS2 FASTKD4 FBXO11 FGD2 FGF5 FNTB FOSL2 FOXO1 FOXO3 FRK GABRR2 GPR75 GRM1 GTF2H1 GTF3C2 GTPBP4 HMGA2 IGFBP3 IKBIP IL10 IL21 INHBA ITGA2 KARS1 KAT2B KAT5 KCNMB3 KDM5B KLF13 KLF4 LRP2 MAN1A2 MAP2K3 MAP2K6 MARK1 MBL2 MBNL1 MSTO1 MYL6 NCR1 NFS1 NLRP12 NUP62 PAIP2 PEX19 PIK3R1 PPARGC1B PRPF6 PSG7 RAD52 RBPJ RPS6 RSF1 RUNX1 SCIN SERGEF SMG6 SMURF1 SOD1 SYN1 SYNRG SYT1 TKTL1 TOPORS TP63 TRAM1 TRPC3 TRPM3 TST TUFM UAP1 UBE2L3 UGDH UHMK1 VTI1B ZNF174
Column: pone.0123047.s004.xlsx-Table_S3_C5_BP_trt_5_-_trt_0-Unnamed_185
Caption: Romer Biological Process gene set analysis comparing 5 mg/kg morphine (trt5) to control (trt0).(XLSX)  Click here for additional data file

Genes (92): CLCN5 CPLX2 CRTC1 CXCL5 DCX DEAF1 DLG5 DRD5 EIF3F EIF4A2 EPGN ESRRG F12 F2RL2 FABP1 FBL FBXO2 FGD4 FGFR3 FOXD3 FOXO3 FOXP3 FURIN FXR1 GAD1 GPRC5C GRM2 GTF3C4 GTPBP4 HCFC1 HMGB1 IKBIP IKBKG IL27 IL4 INHBB ITGAX KAT6A KCNMB4 KLF10 KLF5 KLF7 KRT7 LRP5 MAN1C1 MAP3K10 MAP3K11 MARK2 MBP MEFV MTX2 MYL6B NFAM1 NLRP3 NR4A3 OTUD7B PAIP2B PEX26 PIP5K1A PRDM1 PSG8 PSMG4 RAD54B RFX3 RUNX2 RXRA S1PR3 SERPINF1 SHROOM2 SMG7 SNX6 SORBS1 SPRR3 SYN2 SYTL1 TAF3 TGFA THY1 TP53 TPD52L1 TRIM27 TRIP6 TRPV2 TRPV5 TYR UBE2N UGDH UHRF2 UPF1 WARS1 YKT6 ZNF177
Column: pone.0123047.s004.xlsx-Table_S3_C5_BP_trt_5_-_trt_0-Unnamed_186
Caption: Romer Biological Process gene set analysis comparing 5 mg/kg morphine (trt5) to control (trt0).(XLSX)  Click here for additional data file

Genes (91): ANOS1 CLCNKA CPNE1 CSF1 CXCL8 CXCR2 DEDD DMBX1 DUSP10 EIF3G EIF4A3 EPHB4 ETF1 F13A1 F2RL3 FABP5 FBXO22 FEV FGD5 FGFR4 FOXE1 FURIN FUT1 FXR1 GAD2 GADD45A GPSM2 GRM3 GTF3C6 HCFC2 HOOK3 IKBKG IL12A IL27RA IRAK2 KAT6B KCNN1 KLF11 KLF7 KLF9 LAMTOR5 LTA4H MAP3K11 MAPK12 MARK4 MARS2 MDGA1 MGLL MXI1 MYO18A MYO1E NFIL3 NOD1 NUAK2 OXSR1 PARD3 PEX3 PITPNM3 PRKAR1A PSG9 RAD51 RAD54L RIPPLY1 RYBP S1PR4 SAMD4A SFN SHROOM3 SMPD3 SOCS1 SORBS3 SYN3 SYTL2 TACR1 TAMM41 TGFB1 TP73 TPP1 TRNT1 TSPO TSPYL2 TULP1 UBE3A UGDH UGP2 WARS1 WHRN XPC YARS1 ZNF189 ZW10
Column: pone.0123047.s004.xlsx-Table_S3_C5_BP_trt_5_-_trt_0-Unnamed_187
Caption: Romer Biological Process gene set analysis comparing 5 mg/kg morphine (trt5) to control (trt0).(XLSX)  Click here for additional data file

Genes (93): CLCNKB CPNE3 CSF3 CXXC5 DEDD2 DFFA DNAJC1 DUSP16 EIF3H EIF4B EPS15 ESS2 EZH2 F13B F5 FBN1 FBXW2 FGD6 FIBP FOS FOXE3 FUT1 GADD45A GADD45B GALR2 GRK1 GRM4 HAND1 HCLS1 HERC5 HMGB2 HPS1 IFNLR1 IL12A IL12B IPCEF1 ITGA2 KAT8 KCNMB2 KCNN3 KLF12 KLF4 KLF9 LDB1 LTB MAP3K13 MAP3K20 MAST1 MAST2 MBTPS2 MCM2 MDGA2 MICA MYBBP1A MYO6 NOD2 OXSR1 PAK1 PARD6B PEX6 PLA1A POFUT3 PRPF6 PTCH2 RAD9A RBM14 RSF1 S100A11 SAA1 SCAP SIVA1 SMAD3 SMPD4 SOST SPTA1 SYPL1 SYTL4 TAP2 TENM1 TFPI TIMELESS TMX1 TREH TREX2 TRPC4AP TULP2 TWIST1 UBE4A UCP1 WARS1 XYLB YARS1 ZNF202
Column: pone.0123047.s004.xlsx-Table_S3_C5_BP_trt_5_-_trt_0-Unnamed_188
Caption: Romer Biological Process gene set analysis comparing 5 mg/kg morphine (trt5) to control (trt0).(XLSX)  Click here for additional data file

Genes (91): CLDN16 CPNE6 CTCF DAP DFFA DGCR2 DHCR24 DNMT1 DUSP2 EIF3I EIF4G2 EPS8 F2 F7 FBXW7 FGD1 FLNA FLT3 FOSB FOXF1 FOXL2 FUT2 GADD45B GALR3 GAS2 GRK4 GRM5 HAND2 HDAC10 HEXIM1 HNF1A HPS4 IFNL1 IL12B IL1A ITGB2 KCNMB4 KCNQ1 KDM4A KLF4 KRT4 LIMD1 LITAF MAP3K2 MARS2 MAST2 MCAT MDM4 MEF2C METAP1 MICB MYH10 MYO9B NPM1 OPRD1 PAK1 PBX1 PEX7 PIAS1 PLA2G15 POFUT3 PTGFR RAG1 RB1 RGMB RUNX2 SELENOS SET SLIT2 SMAD2 SMG1 SMURF1 SPTBN4 SQSTM1 SYT1 TGFB1 TINAGL1 TIPIN TNF TRIAP1 TRPS1 TSG101 TWIST2 TYR UBE4B UCP2 XYLT1 YARS1 YBX2 ZBTB17 ZBTB18
Column: pone.0123047.s004.xlsx-Table_S3_C5_BP_trt_5_-_trt_0-Unnamed_189
Caption: Romer Biological Process gene set analysis comparing 5 mg/kg morphine (trt5) to control (trt0).(XLSX)  Click here for additional data file

Genes (86): ANOS1 CLEC4M CRYAA CTF1 DAP3 DFFB DGCR6 DHRS2 DR1 DUSP22 EIF3J EIF4G3 ERBB2 F2R F8 FES FGF10 FLT4 FOS FOSL1 FOXF2 FOXO1 FUT2 FUT4 GAMT GAS2 GCLC GRK5 GRM7 HCFC1 HDAC2 HEXIM2 HNF1B HSP90AA1 IL1A IL2 IL2RA ITGB3 KCNQ2 KEL KLF7 LAMA1 LITAF LMO4 MAP3K4 MAST2 MATK MFN2 MGAT4A MGLL MICU1 MOBP MYH6 NAGPA NUBP1 OPRK1 PAK2 PBX3 PIGU PLA2G2D PPIH PTHLH RAN RBBP8 RORB RYBP SFTPD SMAD3 SMG5 SMURF2 SSH1 SYT5 TAB2 TGFB2 TIMM17A TMED10 TNFAIP8 TOP3A TSC1 TSPO TST UBP1 UBR3 UCP3 ZNF24 ZW10
Column: pone.0123047.s004.xlsx-Table_S3_C5_BP_trt_5_-_trt_0-Unnamed_190
Caption: Romer Biological Process gene set analysis comparing 5 mg/kg morphine (trt5) to control (trt0).(XLSX)  Click here for additional data file

Genes (90): ANOS1 CLEC7A CRYAB CUL1 DAPK1 DHCR24 DLC1 DRAP1 DUSP4 EIF4A2 EIF4H ERBB4 F2RL2 F9 FGF12 FGR FMOD FOSB FOSL2 FOXH1 FOXO3 FUT4 FUT5 GCGR GCLC GDNF GRK6 GUCA1B HCFC2 HDAC4 HIP1 HNF4A HUWE1 IL2 IL2RB IL2RG KCNIP1 KCNQ3 KLF4 KLF9 LAMB1 LATS1 LMX1B LRRFIP1 MAP3K5 MAT2B MCM7 MGAT4B MGST3 MLF1 MLF2 MOG MYH7 NAPA NUP205 PAX5 PBX4 PDPK1 PIK3CB PLA2G2E PPP1R10 PTTG1 RBBP8 RBM14 RSF1 S100A11 SIGIRR SLC12A4 SMARCA1 SMG6 SMNDC1 SOD1 SSH2 TAAR5 TAOK2 THBD TIMM17B TMX1 TNFRSF10D TPD52L1 UBB UBE2A UBR5 UHMK1 UIMC1 UNC119 VDAC1 WHRN ZNF254 ZWINT
Column: pone.0123047.s004.xlsx-Table_S3_C5_BP_trt_5_-_trt_0-Unnamed_191
Caption: Romer Biological Process gene set analysis comparing 5 mg/kg morphine (trt5) to control (trt0).(XLSX)  Click here for additional data file

Genes (87): CLIC1 CSN2 CUL2 DAPK2 DHCR24 DLEC1 DLG4 DTX1 DUSP6 EIF4A3 EIF5 EREG F2RL3 FAM107A FGF16 FNTA FOSL1 FOXD3 FOXK2 FOXO4 FUT5 FUT6 GCH1 GDNF GHRL GRM1 HAP1 HCLS1 HDAC5 HIPK3 HNF4G IFI6 IL2RB IL3 IL31RA KCNIP2 KCNQ4 KLK8 LAMC1 LATS2 LDB1 LRRFIP1 MAF MAP3K6 MCAT MERTK MIF MNAT1 MNDA MOGS MPPED2 MYH9 NAPG OCLN PDCD1 PEX13 PICK1 PINK1 PLA2G3 PTTG1IP PZP RBMS1 RNF14 RUNX1 SET SIN3A SLC2A4 SMARCC1 SMG7 SOCS5 SPACA3 STMN1 TAOK3 TGFB2 TIMM23 TMPRSS6 TNFRSF18 TOM1 TPX2 UBE2A UBE2B UFD1 USH1C VCP VDAC2 VDR ZNF281
Column: pone.0123047.s004.xlsx-Table_S3_C5_BP_trt_5_-_trt_0-Unnamed_192
Caption: Romer Biological Process gene set analysis comparing 5 mg/kg morphine (trt5) to control (trt0).(XLSX)  Click here for additional data file

Genes (89): CLIC3 CSPG5 CUL3 DAPK3 DIABLO DLG1 DLL3 DUSP8 E2F1 EIF4B EIF5A ERF F5 FBXO7 FGF2 FNTB FOSL2 FOXC2 FOXE1 FOXN1 FST FUT6 FUT7 GCHFR GHRL GLO1 GRM2 HCN2 HDAC10 HDAC8 HNRNPAB ID1 IL3 IL32 IL4 INO80 KCNMB2 KCNQ5 KLRG1 KRT18 LCK LDOC1 LIMD1 MAFA MAFF MAP3K7 ME1 MEX3B MLYCD MPDU1 MPHOSPH6 MPO MSI1 MYL6 NCBP2 OXA1L PEX14 PIM1 PKN1 PLA2G4B POU2AF1 RAB14 RACGAP1 REC8 RNF4 RXRA SFTPD SIRT1 SLC30A5 SMARCC2 SNAPIN SPHK1 SQSTM1 STX5 TAX1BP3 TIMM44 TNFAIP6 TNFRSF6B TRIAP1 TSC2 UBB UBE2B UBE2N UHRF2 USH1G VHL VPS45 WNK1 ZNF345
Column: pone.0123047.s004.xlsx-Table_S3_C5_BP_trt_5_-_trt_0-Unnamed_193
Caption: Romer Biological Process gene set analysis comparing 5 mg/kg morphine (trt5) to control (trt0).(XLSX)  Click here for additional data file

Genes (86): CLIC5 CTNS CUL4A DAXX DLG5 DLX2 DNAJB13 DUSP9 E2F6 EIF4G2 ELANE ERG F7 FGD1 FGF7 FOS FOXD3 FOXE3 FOXH1 FOXN3 FUT7 FUT8 GCLC GLO1 GML GRM3 HCRT HDAC2 HELLS HOXC5 ID2 IL4 IL6 KAT2A KCNMB3 KIF1B KNG1 KRT2 LCMT1 LIF LITAF MAML1 MAP3K9 METAP1 MINK1 MPHOSPH9 MRPL10 MSMO1 MST1R MYL6B MYLIP NCKIPSD PAIP1 PICALM PIM2 PLA2G4C PLCE1 POU2F2 RAB2A RBMY1A1 RECQL RUNX1 SAMD4A SIGIRR SIRT2 SLC34A3 SMARCD1 SNX9 SST STS SUN2 TBK1 TLK1 TNFRSF1A TNFSF18 TTK UBE2C UBE2V1 UNC119 USE1 USH2A USP25 VPS72 WNK4 XPO6 ZNF350
Column: pone.0123047.s004.xlsx-Table_S3_C5_BP_trt_5_-_trt_0-Unnamed_194
Caption: Romer Biological Process gene set analysis comparing 5 mg/kg morphine (trt5) to control (trt0).(XLSX)  Click here for additional data file

Genes (87): CLN3 CRIPTO CTSA CUL5 DAZ1 DLX5 DMBX1 DNAJB6 DYRK2 EEF1E1 EIF4G3 ELAVL2 ETS1 F8 FGD2 FGFR1 FOXE1 FOXF1 FOXO1 FOXO4 FRK FUT8 FUT9 GCLM GDNF GML GPR65 GRM4 HCRTR1 HDAC4 HEXIM1 HOXC6 ID3 IL4R IL6 IL7 KAT5 KCNMB4 KIF5A KRT1 KRT3 LIMK1 LMX1B LRP5 MAML2 MAP4K1 MIF MKNK1 MRE11 MRPL23 MTTP MX1 MYO16 MYO1A NDC1 NEFL PAIP2 PICK1 PINK1 PLA2G5 PLEKHG5 PRELID1 RAB35 REC8 RECQL4 RUVBL1 SCAP SIN3A SIRT4 SLC40A1 SMARCD3 SQSTM1 SSTR3 STUB1 TAOK2 TNNI3 TPST1 TTN UBE2D1 UBE2V2 USP33 UTS2 VAMP3 VAX2 WWP1 XPO7 ZNF396
Column: pone.0123047.s004.xlsx-Table_S3_C5_BP_trt_5_-_trt_0-Unnamed_195
Caption: Romer Biological Process gene set analysis comparing 5 mg/kg morphine (trt5) to control (trt0).(XLSX)  Click here for additional data file

Genes (86): CLNS1A CUBN CX3CL1 DAZL DLX6 DNAJC1 DNM1L ECM1 EID1 EIF4H ELF1 EVI5 F9 FGD4 FGFR3 FOXF1 FOXF2 FOXO3 FPR1 FURIN FUT9 FYB1 GDNF GHRL GPR65 GPX1 GRM5 HCRTR2 HDAC5 HEXIM2 HOXD13 IFI6 IL6 IL7 INHA KAT6A KIFC3 KRT19 KRT35 L3MBTL4 LIPE LRRFIP1 LST1 MAML3 MAP4K5 MKNK2 MOCS2 MRPL3 MSH4 MVK MX2 MYO1E NF1 PAIP2B PKN1 PLA2G6 PLK2 PML PRKRA RAB3GAP2 RECQL5 RLN2 RXRA SIRT1 SIRT5 SLC4A1 SMAD2 SP1 SRGN STK17A SYVN1 TESK2 TFG TMSB4Y TPT1 TUBE1 UBE2D2 UBR5 VCP VIPR1 VPS33B VPS45 VSX1 YAF2 YWHAH ZNF423
Column: pone.0123047.s004.xlsx-Table_S3_C5_BP_trt_5_-_trt_0-Unnamed_196
Caption: Romer Biological Process gene set analysis comparing 5 mg/kg morphine (trt5) to control (trt0).(XLSX)  Click here for additional data file

Genes (88): CLTCL1 CXCL10 CYTH1 DCC DMBX1 DNMT1 DOCK1 ECT2 EID2 EIF5 ELF2 FABP3 FADS1 FGD5 FHL3 FOXF2 FOXH1 FOXO4 FPR2 FUT1 GAD1 GAL3ST1 GHRL GLO1 GPX1 GRIK2 GRM6 HDAC8 HIC1 HOMER1 HSBP1 IFNB1 IL6R INHA INHBA KAT6B KLK8 KRT4 LATS1 LBP LMTK2 LYN MAFA MAP2K3 MAX MBIP MOB1B MRPL10 MRPL41 MSH5 MYO6 NAB2 NCF1 NEU3 NFKBIE PARD3 PKN2 PLAA PPARGC1A PPM1A PSMB10 RAE1 REPIN1 RPL10L RYBP SIRT2 SLA2 SLC4A11 SMAD3 SPI1 SSR1 STK17B TGFA THY1 TKTL1 TNF TRIAP1 TUBG1 UBE2D3 UNG VHL VPS4A VWF WDR1 YWHAG ZBTB16 ZDHHC17 ZNF593
Column: pone.0123047.s004.xlsx-Table_S3_C5_BP_trt_5_-_trt_0-Unnamed_197
Caption: Romer Biological Process gene set analysis comparing 5 mg/kg morphine (trt5) to control (trt0).(XLSX)  Click here for additional data file

Genes (85): ADGRV1 COG2 CXCL5 CYTH2 DDX11 DMP1 DPF1 DPH3 EDA2R EIF2AK1 EIF5A ELF4 FABP6 FANCA FGD6 FKTN FOXH1 FOXK2 FOXP3 FRS2 GAL3ST1 GALNT1 GJA1 GRIK2 GRM4 GRM7 HELLS HIF1A HPRT1 HSF4 IFT57 IL6ST INHBA IP6K2 KAT8 KRT12 LAMB1 LATS2 LECT2 MAGED1 MAML1 MAZ MDFI MRPL23 MRPL51 MTOR MYC MYO9B NAGLU NCF2 NFKBIL1 NPC1 PARD6B PKN3 PLCB2 POFUT3 PPIH PPP1R17 PTAFR RANBP2 REV1 RPL29 SAP18 SIRT4 SLC9A1 SMAD2 SMARCA1 SPN SSR2 STK3 TGFB1 TMED10 TNFSF14 TPD52L1 TWIST2 UBE2C UBE2E1 UPF1 VPS4B WAS WFDC2 WFS1 YWHAH ZBTB32 ZFYVE16
Column: pone.0123047.s004.xlsx-Table_S3_C5_BP_trt_5_-_trt_0-Unnamed_198
Caption: Romer Biological Process gene set analysis comparing 5 mg/kg morphine (trt5) to control (trt0).(XLSX)  Click here for additional data file

Genes (85): COG3 CXCR2 CYTH3 DEDD DMRT1 DPF2 DR1 EDARADD EIF2AK2 ELANE ELK1 FABP7 FANCC FGF20 FLI1 FOXK2 FOXN1 FRS3 FST FUT2 GALNT1 GALNT2 GJA3 GPX1 GRM4 GRM8 GSK3B HEXIM1 HIRA HRH3 HTATIP2 IKBKB IL7 IP6K2 JMY KATNB1 LBX1 LCK LEP LPAR3 LTK MAML2 MARK4 MBD1 MDFIC MRPL3 MRPL52 MYH10 MYLK NAGPA NAIP NCR1 NLGN1 NPC1L1 PBX1 PLCD1 PLK3 PPP2R1A PPP5C PTGER4 RER1 REV3L RPL39L SIRT5 SLA2 SLC9A7 SMAD3 SMARCC1 SQSTM1 STAP1 STK4 THY1 TMSB4Y TNPO1 TPP1 TXNDC5 UBE2G1 USH1C UVRAG VTI1A XCR1 XPNPEP1 ZEB1 ZFYVE9 ZNF354A
Column: pone.0123047.s004.xlsx-Table_S3_C5_BP_trt_5_-_trt_0-Unnamed_199
Caption: Romer Biological Process gene set analysis comparing 5 mg/kg morphine (trt5) to control (trt0).(XLSX)  Click here for additional data file

Genes (83): CNOT9 COG7 CXXC5 DDX19B DEDD2 DMRT2 DPYSL5 DRAP1 EDN2 EIF2AK3 ELAVL2 ELK3 FANCG FES FLI1 FLOT2 FOXN1 FOXN3 FRZB FUBP1 FUT4 GALNT2 GALNT5 GJA5 GRM4 GRP GSK3B GSTP1 HEXIM2 HIVEP3 HTATSF1 HTR1B IL7R IRAK1 JMY KDM4A KRT18 LECT2 LHX1 LMAN1 LUM LYN MAML3 MATK MDFI MDM2 MNAT1 MRPL41 MRPL55 MYO16 MYO3A NAPA NCKAP1 NCR2 NLRC4 NPC2 PBX3 PLCE1 PLK4 PRDX4 PRLR PTPRC RERE RFC1 SLA2 SMAD2 SMAD4 SMARCC2 SOD1 STRADA STUB1 TBX5 TICAM1 TNNT2 TOMM20 TREH UBE2G2 USH2A VCP VTI1B XRCC2 ZBTB14 ZMPSTE24
Column: pone.0123047.s004.xlsx-Table_S3_C5_BP_trt_5_-_trt_0-Unnamed_200
Caption: Romer Biological Process gene set analysis comparing 5 mg/kg morphine (trt5) to control (trt0).(XLSX)  Click here for additional data file

Genes (80): COLEC12 CXCL8 DAP DDX25 DEFB103A DNAJC19 DTX1 EDNRA EIF4A3 ELF1 ELL3 FEN1 FGF10 FOXC1 FOXN3 FOXO1 FOXO3 FSHR FUBP3 FUT5 GALNT6 GJA8 GRPR GSK3B GSTP1 GULP1 HIC1 HMGA1 HTR1D ID1 JMY KIF11 KRT18 LALBA LHX3 LIPE LTB4R MAL MAP2K3 MAP2K6 MCTS1 MDM2 MDM4 MOAP1 MRPL51 MRPS24 MYOD1 NAE1 NAPG NCOA6 NFATC3 NLRP12 NR0B1 PBX4 PMVK PNLIPRP2 PRKAG3 PRPF31 PYDC1 RFC3 RHOB RRAGA SMAD2 SMAD3 SMARCC2 SMARCD1 SPI1 STRADB SUPT4H1 TGFB1 TICAM2 TNXB TOMM22 TSG101 UBE2H VEGFA WRNIP1 YKT6 ZHX1 ZW10
Column: pone.0123047.s004.xlsx-Table_S3_C5_BP_trt_5_-_trt_0-Unnamed_201
Caption: Romer Biological Process gene set analysis comparing 5 mg/kg morphine (trt5) to control (trt0).(XLSX)  Click here for additional data file

Genes (79): COPA DAP3 DDX39A DERL2 DNER DUSP22 E2F1 EDNRB EIF4G2 ELF2 ELP2 FGF18 FGF7 FOXC2 FOXO1 FOXO3 FTH1 FUT6 FYN GABPB2 GALNT7 GJB2 GSTP1 GULP1 GZMA HCAR3 HIF1A HMGA2 HTR1E ID2 INHA KIF13B LALBA LCK LIG1 LTB4R2 MAP3K10 MAPK1 MDFI MDM2 MDM4 MECP2 MRPL52 MRPS7 MTCH1 NASP NCBP2 NDP NDUFS4 NFATC4 NLRP2 NR0B2 PEX13 PNPLA3 PPP1R17 PROK2 PTCH2 RAG1 RFC4 RHOT1 RSF1 SMAD3 SMARCA2 SMARCD3 SMARCE1 SRI SUPT5H SUPT7L TGFB2 TLR6 TOMM34 TPPP TST UBE2I XAB2 XIAP ZFYVE16 ZHX2 ZWINT
Column: pone.0123047.s004.xlsx-Table_S3_C5_BP_trt_5_-_trt_0-Unnamed_202
Caption: Romer Biological Process gene set analysis comparing 5 mg/kg morphine (trt5) to control (trt0).(XLSX)  Click here for additional data file

Paper: PMC4386824 (part 27 of 41)
